Source: Rummagene, which extracts columns of genes from supplementary tables. Genes are given as human symbols even where the study used another organism, and not in the table's order.

Genes (13): CUL4A, DDB1, HUWE1, RING1, UBR4, UBR5, UHRF1, USP15, USP39, USP48, USP5, USP7, USP9X
Column: oncotarget-09-28599.nxml--Unnamed_1
Caption: To disentangle the mechanism underlying the ubiquitination of UHRF**1**  Mass spectrometry data of E3 ligase and deubiquitinase found in the soluble nuclear extract of epitope tagged UHRF1 in the absence or presence of 100 µM of TQProteinUHRF1UBR5DDB1CUL4AHUWE1UBR4RING1USP7USP5USP48USP15USP39USP9X

Paper: PMC6033341
